Paper: PMC6694735
Source: Rummagene, which extracts columns of genes from supplementary tables. Genes are given as human symbols even where the study used another organism, and not in the table's order.

Column: fped-07-00295.nxml--Unnamed_3
Genes (6): RAG1, DCLRE1C, PRKDC, RAG2, LIG4, NHEJ1
